Paper: PMC3324324
Source: Rummagene, which extracts columns of genes from supplementary tables. Genes are given as human symbols even where the study used another organism, and not in the table's order.

Column: ncomms1634-s2.xls-screening_results-Supplementary_Data_1
Caption: Supplementary Data 1Results of the genome-scale RNAi screen of human kinases required for spindle orientation
Genes (639): PRKCA, EPHB1, PIK3CB, EPHA7, PALM2AKAP2, PDK1, GUK1, PLXND1, SPHK1, BUB1, CD2, PIK3C2B, IPMK, MAPKAPK5, UCK2, VRK1, MAP3K11, RIPK1, MAPK4, FES, EPHA1, PRKCG, PIK3CA, ILK, SCYL1, RYK, MAST1, TRAF3IP3, PLK2, TESK1, CDK18, LMTK3, PAK6, MAP2K3, ITPKA, GALK1, CDK11A, RIOK1, PRPS1, PLK4, DGKD, TIE1, PLXNB1, MAP3K1, CMPK1, MAST2, ERN1, GRK2, VRK3, MAPKAPK3, FLT1, ACVR1, PIP5K1C, HUNK, ETNK1, STK17A, ITPK1, PLXNA1, PIP4K2C, ULK1, CHEK1, FN3K, AKAP7, CLK4, PRPSAP1, MAPK13, CAMK2A, MAP4K5, TSSK2, MAST3, PIK3AP1, STK3, AK3, NEK1, PSKH2, PLXNA2, CALM2, BMX, MPP3, CAMK1, SLAMF6, TPK1, PRKCQ, BCKDK, MAP2K5, CDK17, FGR, CAMKK1, CAMKK2, COQ8B, AK2, PI4KA, PALS1, HASPIN, IPPK, FRK, PRKCI, BMPR2, NME8, EPHB6, GRK3, LAMTOR3, TTK, MAPK1, LY6G5B, IRAK2, ABL2, HGS, PMVK, PANK2, NME7, MUSK, CDK10, MKNK2, RET, CDKL3, OSR1, PRKACG, MAP2K7, CSNK1D, PGK1, NME1, ALPK3, PLXNA4, MARK1, NUAK1, MET, NEK5, TSSK6, PRKACB, CIT, SGK1, UCKL1, MAP3K5, CDK6, HIPK4, AK5, MAP3K2, ITK, NAGK, DGKH, NME3, PAK5, CLK1, SIK2, TWF1, SRC, NEK8, EEF2K, CLK3, PRKCH, EPHA4, FLT4, CSNK1G2, SBK1, WHR1, SRPK1, ARAF, TGFBR2, TNNI3K, CAMK4, PDK2, PRKACA, ATR, ACVR1C, FGFRL1, TNK2, MAP3K10, NEK2, PIK3C2A, MOS, CHKA, CDK9, TAB2, GCK, GRK6, RIPK2, MAP3K14, STK4, RPS6KA6, ADK, PLXNB2, STK24, JAK1, LRRK2, ANKK1, EPHA3, EPHB3, MARK2, MERTK, RIPK4, TEX14, MATK, AURKC, MARK4, NEK4, SHPK, NEK3, GSK3A, TTC33, STK35, NME9, MAPK15, DAPK1, CDK16, PIP5K1B, PDK4, MAK, DCLK1, DTYMK, ROR2, CAMK2D, RFK, MAPK14, CNKSR1, TAF1, ALDH18A1, CDK7, DYRK1B, RIOK2, PRPS1L1, GRK5, LIMK2, STK32C, CAMK2G, HIPK2, PANK4, MPP1, CHEK2, PRKX, CKMT2, MAP2K6, LRRK1, FGFR1, STK39, ROS1, SGK3, IGF1R, CRIM1, PRPS2, MAP4K4, MFHAS1, WNK1, ROCK2, RBKS, MAP3K20, PIP5KL1, KIT, AKAP12, AAK1, SRPK3, CDC7, PGK2, DMPK, LYN, CDKL5, FASTK, PCM1, PRPSAP2, MYLK2, PRKCE, BUB1B, CHUK, AKT2, IRAK4, CLK2, CDK8, PNCK, PIM3, AMHR2, MAP4K2, TK2, ACVR1B, MYLK, ERN2, BRAF, SH3BP4, DGKQ, RNASEL, AKAP8, STK32A, MAPK8, SRMS, ETNK2, FN3KRP, CAMK1D, HIPK3, TRRAP, NRBP1, PRKCZ, FGFR4, PLXNC1, SPHK2, TYRO3, SMG1, STRADA, LMTK2, MST1R, MAP2K4, CSNK2A2, ADCK2, PANK3, LTK, MAPK7, MAGI3, TLK2, SKAP1, MINK1, MAP3K3, DGKZ, CDKL1, XYLB, NME2, PACSIN1, NEK9, PRKCB, UHMK1, CDC42BPG, MAP3K8, NRGN, PANK1, MTOR, LIMK1, STK26, IP6K3, STK38L, PFKL, IP6K1, STKLD1, TBK1, EPHB4, CDK15, TSKS, PRKAA2, PIP5K1A, CSK, WNK3, RPS6KA5, TSSK3, DGKK, CERK, PLK1, PIK3R3, STK38, MRC2, SRPK2, MAP3K6, EIF2AK2, PASK, STK11IP, PKLR, BMP2K, AK7, STK32B, PRKCSH, RPS6KA1, TAOK3, CERT1, AKT1, AKT3, PDGFRL, RPS6KB1, SCYL3, CDK13, CSNK1G1, PRKG1, PKMYT1, DYRK2, PINK1, HK3, GRIP2, PRKAA1, MAP3K13, IKBKE, MAP3K9, EPHB2, CAVIN3, PDK3, ZC3HC1, RPS6KA2, TRIB2, ROCK1, CSNK1E, BTK, TWF2, PIK3CD, CIB4, PAPSS1, STRADB, HIPK1, ALK, RPS6KB2, AK8, CDKL2, MAP3K12, AURKA, DCK, PKN3, MAP3K7, PRKG2, MAP4K3, MAPK9, PRKCD, NTRK1, SYK, AKAP14, PIM1, DGKA, DNAJC6, MAPK3, YES1, NEK7, AXL, PIK3C3, ITPKC, DGUOK, CDK20, PICK1, PI4K2A, PXK, GRK4, CILK1, BMPR1B, JAK3, ACVR2A, DYRK4, STK17B, PTK2, NRK, HK1, PFKP, SGK2, KDR, UCK1, IRAK3, DDR2, SNRK, PDGFRB, CDK12, NME5, DAPK3, CKM, MAPKAPK2, RPS6KA4, TNK1, EPHA8, TK1, PAK1, MASTL, ATM, WNK2, CDC42SE2, TEC, MELK, ULK2, TRIB3, IKBKB, PLXNB3, PBK, TGFBR1, MPP7, AURKAIP1, DGKE, MAP2K1, PRKD1, SNX16, TESK2, KHK, ITPKB, MAP2K2, TYK2, FLT3, KSR2, WEE1, PFKM, GAK, NTRK3, NMRK1, TEK, CSNK1A1, ASB10, CDK5, CALM1, RIOK3, CSNK1G3, PKN1, DYRK1A, STK11, GK2, NEK6, ACVR2B, GCKR, ZAP70, CALM3, PNKP, CAMK2B, MARK3, RAF1, GK, NME6, PDGFRA, PRKD3, SKP2, ERBB3, CDK14, CDK2, CHKB, EIF2AK4, CDK3, FGFR3, INSR, PACSIN3, PIK3R4, RPS6KL1, DGKB, SCGB2A1, CDC42BPB, GALK2, SLK, BRSK2, STK10, MAP4K1, NUAK2, HK2, STK25, AKAP8L, TTBK1, ERBB4, JAK2, PTK7, TXK, FCSK, LCK, TLK1, IKBKG, WNK4, GNE, GSK3B, ALPK2, GRK7, DSTYK, ADCK5, MAPK12, PIM2, PEAK3, MPP4, PIP4K2B, FGFR2, LATS2, PAK3, IP6K2, DGKI, NME4, CDKL4, AURKB, NLK, PI4KB, HCK, ABL1, PLK3, EGFR, PAK2, DAPK2, PHKG2, INSRR, RPS6KA3, DGKG, MAP3K4, MAPK10, DYRK3, MAPK6, ACVRL1, PIP4K2A, CAMK1G, TSSK4, CIB1, CKB, CERKL, PRP4K, STK33, TRIB1, PIK3C2G, PHKG1, NTRK2, PTK6, PAPSS2, EPHA5, STK16, PACSIN2, ERBB2, LATS1, MPP2, MVK, PLXNA3, CDC42BPA, ZMYND8, PSKH1, CSNK2A1, PRKDC, PDXK, MKNK1, NEK11, CSF1R, VRK2, COASY, PDPK1, MAGI1, CDK4, DOK1, DDR1, MAP3K7CL, GRK1, GLYCTK, PRKD2, TAF1L, AK1, PI4K2B, ROR1, PAK4, CASK, MAST4, NMRK2, STYK1, EPHA2, MADD, RIPK3, FYN, EIF2AK3, EIF2AK1, FER, BMPR1A, PKN2, CSNK1A1L, PIK3CG, STK36, PTK2B, BLK, IRAK1, PKM
